Source: Rummagene, which extracts columns of genes from supplementary tables. Genes are given as human symbols even where the study used another organism, and not in the table's order.

Genes (1039): GGPS1, NEU1, POLR2K, HOMER1, SIK1, JCHAIN, KNTC1, CPEB3, HYAL1, EPB41L4B, SARDH, GOLM1, UGT2B28, TCEAL9, NAP1L1, MT1H, TUBG1, SLC6A8, KDELR3, SERPINA4, TPRKB, CFHR4, ALDH4A1, PLXNC1, ELOVL2, RCAN1, CA2, PLGLB2, GPD1, HSD17B6, ITGB1BP1, TNXB, POLE2, PRODH, NAT1, TP53BP2, MME, CLGN, PODXL, ZNF706, AQP9, HAO2, RNF187, ENO3, RBCK1, CD81, NUP107, COL15A1, ACSL1, BUB1B, FETUB, STAB1, BUB3, MDK, DMD, CDC20, COL6A2, MAN1C1, ADK, DLGAP5, PROZ, ACADS, DHTKD1, EMC2, IGFBP1, FBLN5, FMO3, UBR5, ALB, ADGRG6, GJA1, LPA, CKAP4, IGFBP3, PER1, CAP2, PBK, SNRPE, SAA4, ENPEP, GTPBP4, POGK, TOX3, HNRNPR, IGF2BP3, GCKR, TNS2, C1QTNF1, SUB1, HS2ST1, FGB, ECM2, ME1, CTSA, GGT5, RRP15, MID1IP1, NPM1, ASGR1, ISG20L2, NSUN6, PRELID3B, NDRG2, FMO4, UGT1A6, ZFP36, CTSO, SUZ12, ABCA6, C6, SAE1, SLC25A15, SH3YL1, CXCL12, RPS21, PLG, GCH1, CFTR, MARCO, AFM, ADH1A, PARP12, ALDH8A1, SORBS2, CDC123, FBP1, DKK1, PTTG1, PROC, SYNCRIP, CCL20, DPT, GLYAT, RAN, TACSTD2, STAM, ECHS1, F9, SLC6A16, FADS1, RUNDC3B, SIGIRR, BAAT, WASHC5, ITGA6, HMGCS2, LECT2, CDO1, TF, BDH1, CYP3A5, GBP2, ASPH, UBAP2L, PRMT3, IDI1, BHMT, SERPINA10, RFC4, GOLT1B, SLC6A13, PDGFC, RHEB, PSMD14, ANO1, RDH5, NDC80, GABRE, LONP2, NR4A2, SLCO1B1, TARBP1, MT1F, KCNN2, TAT, BCHE, CHD7, LGALS8, PSPH, CSE1L, CYP39A1, VSIG4, RHOB, ADNP, AR, COMT, NOP56, MRPL13, CCNB1, F11, TXNRD1, SRD5A1, SMARCC1, CYP2J2, TM4SF1, PLCB1, NUSAP1, RACGAP1, RBM3, MUC13, DKC1, TPD52L1, ADI1, ARG1, CNIH4, WIPF2, FOLH1, CYP2A6, UTP18, SSR2, CDC23, ABHD2, PDCD2, CKS2, HMMR, LY6E, AKR1C3, OLFML3, SLC1A2, G6PC1, AFP, HP, DHRS1, SULT2A1, NEK2, TASOR, KDM5B, HSPA13, C1S, ABCC4, TTR, LAPTM4B, ALDOB, COG2, H2AX, OTC, FABP1, GRAMD1C, MACROD1, CKAP2, APOA1, ASL, H2AZ2, MOB4, MTTP, CBX1, C7, SLC38A6, ADSL, MAPRE1, IRF8, ABCG5, ETS2, COL5A2, LEPR, BBOX1, PZP, PUS7, UGT2B15, GPC3, TACC3, SLC7A1, CKS1B, ACSM3, CYP3A4, PLSCR4, TKT, LGALS3, NVL, MST1, MT1M, FCN2, EZH2, SAC3D1, CAPG, STARD5, IL1RAP, NEDD4L, FXYD1, RCL1, EXPH5, CD1D, C1R, ENPP4, SLC16A2, FOSB, HELLS, MYO5C, MELK, ACSL5, TMEM47, ASPN, HSPA4, HGF, HPD, HLTF, OGDHL, NDRG1, PSMB4, MAGI1, PDIA6, ANGPTL3, RGS5, MCM6, ETNPPL, PDGFA, LCAT, SFN, CA5A, TRIM22, SPAG5, EPHX2, GSTM2, SLC22A7, ATF5, HBA1, NCAPG, MT1E, PCOLCE2, RAB17, AGFG1, MCM5, CPD, TDO2, PAMR1, SMYD3, MMP9, CYP3A43, BCKDHB, FCGR2B, SMC3, MGLL, CCT3, SLC35D1, MAPK9, IFITM1, RBL2, ACACB, ATAD2, DNMT1, HAO1, PCK2, ACTL6A, CIDEB, DNAJC12, BTBD3, AKR7A3, CD5L, NNMT, PARP1, ADH6, NAT2, FMO2, CA12, VCAN, GSTA4, YWHAH, IGF2BP2, CDKN2C, HIC2, CTH, RORA, SGCE, KLHL23, TXNIP, DESI2, PIK3R1, ABAT, SLC46A3, TPGS2, UFC1, EDNRB, PON3, COG5, CLIC1, ACP1, TMPO, CDHR2, SLC38A4, FGA, ENTPD5, USP1, PFDN4, REG3A, APOF, CENPU, NEB, ILF2, ENO1, RABIF, LUM, TSKU, CCT5, GPM6A, CYP2C18, TMCO1, CXCL2, SLC4A4, C5orf22, PDZK1IP1, IGFALS, AASS, ALDH5A1, FTCD, IGFBP4, ANXA10, PNMA1, IGSF3, TES, TTK, DNAJC6, DPYS, FBL, MAGEA3, CPS1, S100P, ENAH, ABCC6, ID2, CYP4F3, RFC1, ECT2, UBA2, BHMT2, RND3, ALDH6A1, PCNA, DNAJC2, HMGA1, CYP2C8, SULT1E1, NR0B2, ANGPTL4, PLPPR1, RETREG1, HSP90AB1, CYP2C9, NR1I2, GK, YWHAZ, ADH1B, MCM7, KCNJ8, CSTB, NQO1, ALDH2, TOMM20, HBB, JUNB, HEATR1, ANP32E, C8orf33, CXCL14, DNAJC9, BIRC5, HABP2, OLA1, TBXA2R, FAXDC2, MPDZ, H2AZ1, CHST4, HGFAC, RDH16, MTR, BGN, C8B, TFRC, CD163, ZBTB16, TMEM106C, MTHFD1, SLBP, SERPINC1, POLR3C, RBBP8, P4HA2, IGL, ZGPAT, SSX1, GOT2, PHGDH, RBP1, COL4A2, HAGH, FAH, APCS, CNPY2, FAM50A, MAT1A, PSME3, XDH, SPP1, MMD, CDKN2A, ACAA1, CRYL1, TMEM45A, PHLDA1, GLS2, NSD2, CYP2C19, TBCE, SLC1A4, CDKN3, RMI1, PRP4K, UBE2Q1, TRIM37, HRG, ADAMTSL2, RFC3, MKI67, PEG10, PEMT, COBLL1, SLC22A1, GCDH, ECHDC3, FYN, PDK4, SERPING1, GYS2, FOS, SLC47A1, ETFDH, PIR, GMPS, TCIM, C4BPA, ASPA, SOX4, DTL, SERPINF2, CCT6A, TXNDC9, ACSL4, ASS1, N4BP2L1, PRKAG2, CCNB2, PTH1R, VBP1, SHMT1, GINS1, ANK3, CENPA, PRCC, KMO, PNO1, METTL5, TUBA1B, TMED3, ACLY, MFAP3L, FGFR2, LAGE3, ASNS, CKAP5, FKBP11, UXS1, CD302, ITIH4, CYP4A11, LSM4, CSAD, VIL1, SUCO, TP53I3, DUSP1, F12, ECM1, CDHR5, NECAB3, CCL19, AKR1C4, CYP2D6, FDPS, NUP37, SLC37A4, MT2A, ABCB4, TRIB1, ABCG2, CBS, ITGB3BP, DAO, SLC28A1, CRHBP, SPP2, SPARC, ACAA2, ZC3H13, ACBD4, XPOT, ADAM9, SLC17A3, GMNN, CCL21, CCT2, RNF125, SRPX, LANCL1, EIF5, PTGIS, HEY1, CCNA2, VRK1, MRC1, ADCY1, DAP3, COL1A2, INTS7, FOXO1, PRG4, C9, HSPA14, CLN3, CYP4F2, NPY1R, STIP1, CACYBP, MXRA5, TPX2, NPC1L1, MRPL9, LYVE1, DCXR, TFR2, AURKA, TUFT1, ACY1, PLP2, SORD, ACADL, HPR, AOX1, SNRPD2, PLIN1, ATIC, FST, TUBB2A, CDA, HMGN4, NMRK1, LIPC, RAD21, GLRX3, MYO10, UBD, ODC1, HDAC6, DIO1, NAAA, IVD, MRPL42, CDC14B, GNPAT, SRD5A2, MSRA, SLC16A4, VIPR1, AZIN1, HLA-C, SMARCA4, LAMC1, SDS, MRPS17, AZGP1, FOXM1, DTYMK, TPD52, LCN2, HAT1, LBR, KIF2C, DNASE1L3, HSPH1, MT1G, TOPBP1, ALDH1L1, PEA15, CYFIP2, PCLAF, GBA3, GADD45A, PLAAT3, COL2A1, TYMS, C8A, STK17A, CD4, ESR1, BOP1, GM2A, CLU, ADIRF, TOP2A, RBM12, CFI, NUP133, HAMP, NRAS, CCL16, SERPINB1, PRKDC, AGO2, KIF4A, KYNU, NME1, PPARGC1A, LIME1, GMFB, MYLK, NELFE, LRRC59, LYRM4, STK39, KLF9, GLS, VPS45, AMACR, SCP2, PRELP, KAZN, SMC4, SERPINI1, SEC23B, ZCCHC24, CETP, LPGAT1, APOC3, G6PD, RAP2A, ANXA2, MMP12, SPON2, RRM1, SLC17A2, CKLF, CYP2E1, NOL7, HADH, SOX5, SPATA6L, SNRPB, CYP4F12, TFPI, KHK, ACADVL, SULT1A2, MCM2, CPN1, SOCS2, COCH, SLC27A2, DBF4, IMPDH2, DLG5, LPCAT1, PDGFRA, ROBO1, WDR12, ID4, PLPP3, TRIM24, PCK1, CDK7, NUP155, GYG1, QDPR, CHD1L, TTC13, PGM1, CCN1, AUTS2, JPT1, VPS72, CBR4, GABARAPL1, HPGD, OAT, AKR1B10, SHBG, UGT1A4, SYPL1, APOC4, CPT2, RALA, HMGCL, HSD11B1, HJURP, SOX9, SLC23A2, ORMDL2, IRAK1, MSH2, DLK1, MMUT, MT1X, SCAMP3, BLVRA, FAM149A, HGD, LGR5, PIGC, SMAD6, PON1, HLF, VNN1, ALDOA, SLCO2B1, DHODH, RRM2, ADSS2, BTG3, HAAO, MBL2, CLEC4M, MARCKS, SULT1C2, SCRIB, RIDA, SQLE, PDLIM5, STMN1, SKAP1, CENPF, TMEM131L, PSMD10, CANT1, DEK, STEAP3, SYNJ2, MEP1A, NR1I3, GNMT, SNRPD1, FCN3, ACOX2, ACBD3, RRAGD, TUBA1C, CYP1A2, ENPP2, RRS1, ZBTB20, FAHD2A, DUSP12, SRI, CP, TMEM97, YWHAB, ADRA1A, FAM13A, NEK7, SLC2A2, TKFC, MAGEA6, CUX2, ZWINT, SAA1, CES2, EFHD1, CLEC1B, NR4A1, SF3B4, DDX39A, RCN2, SDF2L1, GSTA1, STAB2, RAB29, KDM8, NUP205, C1RL, ASPM, EEF1E1, NT5DC2, RBM34, MPZL1, CHRD, ILF3, ADGRA3, RAD51AP1, RFX5, BDH2, TTC38, SPINK1, ELOC, TSC22D3, PSMD4, INTS8, GADD45B, FEN1, ATP1B3, SERPINE1, MS4A6A, PSD3, UCK2, ACSM5, KLKB1, SLC1A1, CDC7, KHDC4, CAT, HAL, NR3C2, GPLD1, SLC6A12, ATP6V1C1, IER2, SLC10A1, CDC37L1, PLEKHF2, PKM, PRODH2, CDK1, AGXT, GHR, SQSTM1, PLVAP, HPX, MCM3, AIDA, DUSP6, PCOLCE, GNE, AKR1D1, G0S2, SULT1A1, PHLDA2, CYP26A1, PBLD, KPNA2, CCNE2, GREM2, LHX2, GCGR, MASP2, SEC14L2, GSTZ1, AGL, IGF1, NTAQ1, MAD2L1, PRIM1, TBC1D16, DEFB1, MCM4, RPN2, ST3GAL6, AQP3, CRISPLD2, SORL1, TRIP13, NPC1, HSD17B2, PXMP2, HBA2, EGR1, E2F3, CAPN3, FANCI, DCN, SLCO1B3, TAF9, TMEM38B, KIF20A, INAVA, CYP3A7, ECHDC2, LRRC1, PPP1R1A, CFP, ACSL3, ADAMTSL3, ACADSB, UTP25, CAMSAP2, MAGED4B, BAG2, GRHPR, CD14, PCSK6, CES1, PLAC8, HMGB2, CDK4, ALDH1B1, ACACA, CYP1A1, UPB1, MPC1, ABCA8, SCNM1, SELENBP1, KLHL2, VNN2, COL6A1, LMNA, GNS, CPN2, RGN, RPS6KC1, SLC38A2, EPRS1, SLC12A4, CYP2B6, EHHADH, ABHD6, PAIP1, ITIH1, MOSPD1, RAB26, MAP4K4, COLEC11, ARMC1, PRC1, ALAS1, PIPOX, SATB1, SYNE1, ID1, UCHL5, LIPG, COL4A1, SLC27A5, SINHCAF, CANX, PFKFB1, GOLPH3L, MT1HL1, SOBP, SSR1, CPSF6, DR1, MAPK1, S100A10
Column: DataSheet2.xlsx-Supplementary-S1-GSE14520_Gene_symbol

Genes (1826): PTPRD, MCL1, COLEC10, STMN2, LCN2, CCDC196, APLN, MAPK8IP2, LSS, MYOM2, CENPL, UQCRB, RGS2, ANK3, CD300A, GALNT3, SNAI1, MYEOV, UGT2B10, FBLN5, STARD5, MAPT, CR1, LHX2, SLC28A1, UGT2B11, NRG1, TSPYL5, KIF11, DEPDC7, HS3ST3A1, STXBP6, GLIS3, NRN1, GCH1, FMO2, SLC24A3, HSPB6, HGF, CLDN2, CFHR3, SCN3A, TCN1, STK39, TENM1, DSN1, NEU1, ALPL, FOXO1, BRIP1, LRRC19, SDC3, CCR2, GPR180, DNAH14, TRIM59, KIFC1, SPP2, CENPQ, ZGPAT, H3C6, B3GNT5, NEB, PEX11G, CIB2, CLEC4G, SH3RF2, CDCA3, ZFPM2, CCNB1, ESCO2, PMFBP1, FEN1, SKA1, CDC25C, NTF3, DUSP5, C1QTNF1, IL1RAP, FOSB, LIFR, DCDC1, EFNA4, LAMA2, TFF2, ZEB2, SLC39A5, IRF8, UROC1, CAVIN2, RFC4, RASL12, ARHGAP10, CTH, OGDHL, KIF4A, SNCA, PYROXD2, MFAP4, ANGPTL4, APLNR, KRTCAP3, ANKRD37, STEAP3, SATB1, A1BG, CDCA4, FIGNL1, CXCR2, TSLP, CPED1, PGC, DNMT3B, GPR65, MASP2, C4orf46, EPB41L3, IFITM1, APOC4, FNDC5, MMP11, PCDH18, XRCC2, LRRN1, PKHD1L1, TRIP13, PLK1, CYBRD1, SPINK1, ADRA1B, CDH13, ISX, ADGRG7, NOSTRIN, KIF23, TRIM22, GINS3, DEFB1, ASAP3, TMEM82, TENM2, ROPN1B, THEMIS2, TINAG, MCM2, SPART, ADK, PDGFRA, SPC25, COLEC11, BHMT, EXO1, GYS2, TEK, MARCO, H2AC14, ITGAD, COL8A2, GPSM2, MYBL2, CCDC34, HOXA13, F9, MCM6, DCAF4L2, PRKAB2, SFRP5, MYO1A, CLEC10A, RMI2, WDHD1, TMEM47, CXCL6, LUM, H2BC11, NCAM2, EPCIP, CYP2E1, CXCL8, OIP5, DTNA, PDCD1LG2, IL18R1, VIPR1, GDF6, SERPINI1, POU2AF3, EFEMP1, RNF144A, TOP2A, CABYR, CES5A, RAB25, MYO10, TLDC2, SVEP1, NFAM1, MASP1, GHR, KCTD12, DIAPH3, CYP26A1, BUB1, CYP2C9, IL18RAP, GSPT2, CST7, AGXT2, HHIP, CTNNA2, TMEM201, ASPM, GZMB, B4GALNT1, NPR3, TRPV6, MBOAT2, IQGAP3, CLSTN2, KCNU1, ARHGAP9, GPRASP1, CCL19, DMGDH, AGBL3, PAIP2B, TMC8, COL14A1, ZIC4, PTGIR, TEF, CA2, CDA, NOS2, PRAME, SLC5A1, ID4, MT1HL1, PHLDA1, SLC27A2, CD5L, CCNE2, MMP12, F8, CCN1, FLVCR1, ASPDH, LRRC4, C20orf96, TBXA2R, VSIG2, LYPD2, KIF20B, MMP7, HDC, PTPN13, DPP10, SHOX2, CADM2, C9, CCDC163, HMGA1, PRSS8, CD300E, SP5, DYNC1I1, MS4A4A, CFTR, FAM180A, MAB21L4, ZFP62, GPR171, RTL5, GPT2, NCKAP5, MAGEA12, SSTR1, PLEK, KLRB1, KLF8, GABARAPL1, CD226, ZFP36, HMOX1, KRT7, ALOX15B, SLC7A7, PON1, RCAN1, RAD51, ODAM, GPD1, ZNF461, PIEZO2, BCO2, PODN, SERTAD1, ALKAL2, PVRIG, CYP8B1, TTK, ALDH8A1, TRPM8, OLFML3, NQO1, NCAPG, AXL, GABRP, MUSTN1, MLYCD, OSBPL3, CRISPLD2, SHBG, SLC27A5, SIGLEC16, RFPL4B, CEACAM6, SLITRK6, ITGA6, SPRY2, CRACD, LARP1B, ITPKA, SACK1D, TMEM106C, CABLES2, MS4A1, TTC36, AKAP12, MRAP2, PLIN1, ACAA1, EPHA2, FCMR, ABCA8, ARHGAP11A, GLT8D2, LILRA3, ASF1B, GTSE1, CPLX2, LSM11, KCND3, MAST4, SMAD9, COL4A4, RDM1, NEIL3, CTSV, SLC17A8, KYNU, SLC10A1, ACSL4, GABRB3, GREM2, NOCT, RUSC1, CA3, SMPX, NCAM1, SFRP1, CXCL9, TCIM, PLIN2, LDB2, ECT2, GSN, IYD, CLDN15, NXN, NR4A2, NSD2, NPFFR2, NCAPG2, RAC2, KLKB1, SLC9B2, MT1B, CCDC198, PTGS2, GATA3, WLS, RTL10, FOSL1, TRAT1, SEMA6D, DLL1, RRAGD, ECM2, GFRA1, NXPE3, C5orf34, PRIMA1, PARPBP, MUC13, ESRP1, CHRDL1, EOMES, ABLIM3, SLC25A47, DNALI1, LECT2, EPO, HDAC11, EYA2, CIP2A, LILRA2, STOM, SPNS2, NR4A3, TNF, TMEM71, IDO2, MT1M, GBA3, ZNF605, ATAD5, GCOM1, BCHE, SLC35B3, AOAH, SHCBP1, DSEL, KCNK17, OXT, KMO, HS6ST2, STAC, LAMC3, PTH1R, NCOA7, CENPF, SIGLEC5, LAMC1, THBS1, NT5DC2, FADS2, CLGN, RND1, COL28A1, AKNA, ALPK3, FBXL18, FTCD, ITGA9, THAP2, LRRN3, CRHBP, ALKAL1, FOS, HSD17B2, ACSL1, KNL1, PLPP3, UBASH3B, DNAJC12, WNT11, RFX5, DYDC2, CDC7, NKG7, FOXP2, FDPS, GZMA, TGFB3, CELF2, GLMP, TBC1D31, ANXA10, SFN, PLSCR4, C7, GPT, ADRA2B, EHD3, ITK, KIF18A, TPPP2, ACTN2, PLA2G4A, ABCA9, DACH1, CD3E, CPN1, GNAO1, MNDA, KCNH7, SLAIN1, NRCAM, KLRD1, FANCB, CNTNAP4, FUT2, SDCBP2, SPINT2, NPTX2, ADRB1, HAL, WDR72, LY6E, KIF15, DTYMK, CDCA5, LTBP4, COLEC12, KCNK9, CCDC170, GLP2R, SSTR2, TTC9, SOX6, CHSY3, CPT2, GMNN, C6, SPRYD4, DNAJC6, AKAP19, SMIM24, NECAB3, SP8, OIT3, SEZ6L2, NUDT10, ACADL, IL33R, FAS, ITIH4, SOSTDC1, VASH2, KIF2C, NME5, SPN, NTN4, TP53I3, GRAMD1C, MAMDC2, PCK1, NAP1L5, TUSC1, SELE, SYTL3, CDK1, CTHRC1, CLTRN, ALMS1, CCL21, TFPI2, TUSC3, THRSP, ANLN, CCDC88A, CD4, CALCA, GNG4, RNF152, BAIAP2L2, PLAAT3, KANK1, CAPN6, ADH4, PELI2, FIRRM, PGM5, SCARA5, CRP, COCH, FXYD1, GDF2, DNASE1L3, NEXN, PCDH7, JCHAIN, ST6GALNAC3, REG1A, RAD54L, CCNA2, PLVAP, CD34, CES4A, MAGEA1, GNA14, DLX6, KDM4C, TMEM132C, PALM2AKAP2, PLSCR1, GDA, NEBL, SH2D1A, DDX19B, ANGPTL1, MT1A, ADGRE1, H3C3, IL18, THBD, CYP3A4, CALN1, SACK1F, FCRL3, LILRA5, MFSD2A, ECM1, MAGEB2, SLC44A5, HCK, CDHR3, DUSP2, EGR2, CXCL14, FRMD6, C1QB, ZNF792, MBL2, SGMS2, CREM, FMOD, RNF150, PIK3CD, SPDL1, THY1, SLC7A8, NEK2, GLYATL1, NLGN4X, GUCY1A1, RTKN2, NAT2, ACADSB, POLE2, S100A8, IGSF10, RANBP3L, TBC1D16, LAMC2, GFPT2, BHLHE22, P3H2, ARHGAP33, GSTZ1, GSTA4, WDR76, LST1, ADCY6, AMIGO2, CENPW, ADH1A, GZMK, IRF4, HAND2, BUB1B, KDM8, FOXK1, NCOR1, TRAIP, TPD52L1, CSF2RB, HLF, ZNF300, FADS1, SLC12A1, KLRC3, CHAF1A, SAMD5, CD1C, NPC1L1, ADCY1, EPPK1, STXBP4, ALDH1B1, NPY1R, OTC, CSAD, EREG, NFYA, UBXN10, CHEK1, GPR83, LRRC55, PLEKHH2, FXYD6, FANCE, XTBD1, TCF21, NPW, COL6A2, ESR1, ZIC2, IRS1, TRPV3, RRM2, TREH, ORC6, AIFM2, CYP7B1, PABPC4L, CYP4X1, PTGDR, SLC22A10, RALYL, PRKAA2, HLA-DPB1, GPR19, TXNRD1, MSRA, FITM1, SPAG5, CDKN2A, KCNJ15, CDC37L1, ADAM12, NUF2, FLAD1, C6orf141, SCTR, CHST4, MXRA5, FAM149A, PAGE1, PROM1, GRIA3, PROK2, CILP, CD163, FCRL5, PDLIM5, DACT1, MDK, ANK2, LILRB5, TMEM125, OLFML2A, GGT6, GPR183, C1QTNF3, CHST9, ONECUT2, SIX2, CLEC1B, ABCC4, MEP1A, TPX2, ADORA3, ASPG, CENPA, INKA2, RAMP3, ARFGEF3, DPPA4, CNTN4, DTL, ST6GALNAC1, RBM24, APOA5, STX11, SLITRK2, TIGD7, FAM222A, SPINT1, BCKDHB, MAD2L1, PEMT, TLR2, CD8B, NBEA, SIGLEC11, CENPE, SLC23A2, SH2D2A, SLC26A2, MSTO1, ABCC9, SLC22A1, LILRB1, NAMPT, RELN, BASP1, VMO1, TRIM71, FLT3, FPR1, ALDH3A1, RSPO3, SEMA3C, HAAO, SPATA18, SARDH, NRXN1, PLA2G1B, NUSAP1, GCGR, SLC9A9, RBP5, ARMCX3, SCAMP3, CENPO, PTPRN2, SLC4A10, ZSCAN2, RPL39L, AGBL5, PPP1R16A, HPD, PROZ, ARHGAP20, LGSN, OTX1, ART4, PHYHIPL, PFKFB2, FANCI, MMP2, CD33, F3, ABCG2, ORC1, DCN, E2F1, RAD51AP1, CDC45, LRRC4C, KLK10, HIGD1B, TYSND1, CRTAM, FGFR2, ATP6V0D2, ENG, NHSL3, RBP1, SMC4, B3GAT1, ADRA1A, ASPA, DSE, KIF14, ARID3A, CNDP1, NCAPD2, IGSF3, C12orf56, BCL2A1, WNK4, GEN1, RIC3, TNXB, HHIPL2, RORB, SAA4, TM6SF2, CIART, TIMD4, KCNN3, HMGCLL1, MTHFD2L, ZDBF2, NSUN6, PLAUR, CHST7, GCNT3, GADD45G, TBX15, LRRC1, TNFRSF17, IDNK, FANCG, GPR146, SSX2, SPSB4, RDH5, MYC, SLCO4C1, NCALD, DKK1, TROAP, PF4, GJC1, KNTC1, PPM1E, ANXA3, MRGPRF, FGR, NR4A1, MND1, EGFL6, RACGAP1, KIF24, NR6A1, LCAT, TDRKH, SUCNR1, SLC6A12, FAM13A, PSRC1, COTL1, CXCL12, SIGLEC1, ARHGAP15, ALB, RGS5, RNASEH2A, DNMT3A, CYP3A43, TENT5C, HOXD3, FAT4, TGFA, MAVS, ACKR1, MAP7D2, INMT, SOCS2, LCP2, CHRM3, CBLN2, TERB2, PLP1, SYTL5, OSMR, MCM3, H4C5, CD109, OAT, LEPR, SLC16A13, XDH, SFRP4, ST6GAL2, MMRN1, SELL, ANKRD55, ATOH8, SGPP2, FILIP1L, ANKRD29, FOXM1, SLC6A13, PRODH2, SPINK5, JCAD, MS4A7, CETP, SLC1A2, KCNA3, QKI, TACSTD2, KCNN2, ABHD2, MFAP3L, CFAP251, ACACA, PXMP4, ETFDH, PCDH9, TCHH, ADM2, TNFSF4, SLC13A5, PHACTR3, NF2, PNRC1, EDNRB, SPIC, CLDN11, RUBCNL, MYCN, LIMCH1, LGR6, CYP4F2, COL11A1, CARD18, LRRC20, PDE1A, HKDC1, GABRD, SYT13, GLOD5, P4HA2, TICRR, HIF1AN, SYNPO2, HGFAC, ACMSD, LTBP1, SEMA5B, ACAT1, TSPAN7, KLRF1, PAGE4, FOXN4, PRKG1, TGM3, COX7A1, ITLN1, CCNL1, HS3ST3B1, CH25H, TARBP1, LILRB2, LONRF2, SOWAHA, GINS2, P2RY13, ADAMTS2, FETUB, ADGRE2, SLAMF7, PODXL, ZFP41, ALLC, PDZRN4, RNF180, NRG3, CCL23, HIVEP1, ANO3, SDS, SMC2, PDE11A, NAAA, NCAPH, RND3, ZBED8, G6PD, UBE2C, ADGRG6, CD69, PPP1R1C, FGFR1, LYVE1, FGF12, KRT20, CLDN10, MSH2, SPOCK3, ALDH1A3, TAT, COL1A1, ID3, CD79A, AKR1B10, TMEM154, C16orf54, DHODH, TBXAS1, CCL25, ARHGEF39, FAM111B, GUCY2C, IL2RB, TUBG1, TMC7, MAN1C1, PHYHD1, NOX4, MMP9, GPM6A, ESRRG, CLRN3, CLIC6, PTPRB, LPA, CHI3L1, KCNMA1, HOXD8, CYB561D1, EXPH5, DOCK2, COX4I2, PRNP, SH3YL1, QSOX1, VSIG10, PDE2A, EBF1, TCEAL7, VWA2, POU2AF1, CNTN1, GPR88, BCAT1, BCL9, RASL11B, SLC6A8, TMEM45A, CSPG4, TPBG, HRCT1, PFN4, ABI3BP, PYGO2, EFNA5, TIAM1, TMPRSS2, SH3PXD2B, MATN3, PAFAH1B3, SCIMP, GAS1, CAMK4, GPC4, IGDCC4, KLK11, KCNK5, SMPD3, RASGRP4, PLK4, CSF1R, CCDC68, RAG1, RASGRP1, KCNE5, HOXD10, BCL11B, CRYAB, SLC26A6, MAGEC1, DARS2, PRKDC, DSG1, PTHLH, FBP1, NAALADL2, ASPN, UPB1, H2AC11, BRCA1, CSPG5, SCD5, FSTL4, MAP3K9, ACADS, BMP6, GABBR1, RECQL4, SLC28A3, PRIM2, MCM4, AADAT, EZH2, RAB20, GREB1L, TAFA5, HAMP, SRD5A2, CHRNA4, LPAR1, COL6A6, CYP2J2, KIF18B, DPT, MPEG1, PTGFR, PF4V1, MAEL, SDR42E1, PSPH, SIGIRR, PRC1, C1orf162, VNN1, CD247, BCAT2, APOF, TM4SF20, CD52, ZNF789, FAM9B, TRMT9B, NAP1L3, HOXA10, FYN, HOGA1, SEMA3D, PTGER2, OLFML2B, CYBB, COL22A1, PRELP, PRLR, AASS, CD55, RFC3, EME1, ADGRB3, SLCO1B1, ECRG4, COMT, CLEC2B, PGBD1, ACOT12, CD38, IGFALS, COX7B2, UST, GLS2, EPHA3, APOBEC3B, HLA-DOA, GRHL2, TPRG1, SKA3, JDP2, TMEM100, C1QC, DMRTA1, SLC19A3, SMO, DOCK3, IGSF1, CDCA7, GPRC5A, GBP5, GSTM5, SLC2A3, NR1I3, ADAMTSL2, GABBR2, ARHGEF11, ZC2HC1C, FNDC4, KLRK1, EVI2B, PARVG, UGT2B7, PRRX1, ATAD3C, HELLS, PEG3, SLC17A1, ARK2C, CBLN4, GEM, EPS8L3, NPY5R, IRX3, CDH23, CDC25A, CNKSR2, CCNE1, CDC20, POLQ, TCL1B, HJURP, PLXNC1, H2AC20, C21orf91, MMAA, LAG3, NR1I2, E2F2, SRPX, SOX12, ZKSCAN3, SUV39H1, TMOD1, F11, AURKA, SPATA6L, RNF157, CNGA1, WFDC1, TDO2, TTF2, ATF3, CAPG, FZD1, LDHD, AURKB, LGALS2, GALNTL6, DACT3, HES6, IFNG, FHL2, AKR7L, TAMALIN, FAAH2, GGT5, SMYD3, MT1F, ADAMTS1, GPR18, PRG2, STAB1, TLX1, SULT1C2, ADM, FYB2, ACOT8, CPS1, IL7R, GBP7, GJB2, PIF1, IL13RA2, TTC39B, CD180, ADH6, GNAL, CA12, EPB41L4B, OTUB2, PRICKLE2, TIGD1, MYOT, ZWINT, CD48, RAB11FIP4, GPM6B, MAGEC2, LUZP2, ACSM3, ITGB8, RXFP1, C1QA, JPH1, ERCC6L, TECTA, CYP2C19, ZNF57, ZBTB21, ANGPTL6, HCLS1, CLN3, CSMD1, PI3, SLC4A4, DMAC2, CD80, LAMA3, COL24A1, MBNL2, GPC3, GREB1, AFM, LY86, UBE2T, DPF3, FAM171A1, TRAM1L1, FOXF1, CENPM, LRP4, IGFBP6, PRND, PXDC1, TPTE, PTPRC, SERPINB8, PTPN22, SIGLEC10, SMC1B, DBH, NR3C2, DRC8, RUNX3, RNF43, CD14, ANGPTL3, GCKR, SLC1A1, SULT1E1, PNMA2, BDH2, C1orf74, CYP4A11, CD1D, TMEM156, HK3, DYNLT5, MSI1, PCSK9, CLEC9A, CFP, PEAR1, CYP7A1, SASS6, C14orf180, PLAC8, TNFRSF4, PRIM1, ACKR5, CAPN11, NKX3-1, SLAMF6, TLCD1, SEMA3E, SEMA6A, TAGAP, GSTP1, CCL5, DBNDD1, PROM2, RDH16, RCL1, ATP8B1, ANKRD9, PXDNL, RARB, EGR1, FCN3, HTR1D, TRIM45, CYTIP, FAM110C, GNAZ, DIO2, LGI1, SAMSN1, SOX13, LRAT, BMPER, ENAH, CNTFR, PPP2R2C, ITGBL1, GNMT, DCSTAMP, C8orf33, AJAP1, PDE7B, H2AC17, SULF2, FREM1, RBMS3, CTTNBP2, CYP2C8, COXFA4L2, STRIP2, CDC6, CAP2, VWF, DIRAS3, ZNF572, GLYAT, NOTCH3, ADCY5, LDLRAD1, LPL, MUC6, TMEM26, TESMIN, SLC2A9, OLFML1, MMS22L, AGPAT1, GPR158, ENTREP3, ADAMTS4, AKR7A3, ACE2, NETO2, FREM2, SLC14A1, NGFR, IRAK3, CDCA2, ERBB4, CDKN2C, GK, PPBP, CCDC3, C5orf58, MCTP2, CDKN2B, GABRE, COL15A1, AKR1D1, RASGEF1B, CYP1A2, SGCD, PBK, TRAPPC3L, RAI2, STIL, CENPK, CKAP2L, KPNA7, SELP, FLRT3, ATAD2, RASD2, TCFL5, SCD, DUOX1, AQP7, SLCO4A1, DLGAP5, CDK5R1, SERPINA7, PBX1, CPEB3, SIGLEC9, STEAP4, ASIC1, UPK3A, SLC41A2, MT1X, GLT1D1, CCR1, PAPPA, HOXC6, BBOX1, KCNJ10, MRO, CYP2C18, ABRACL, PRODH, CYP1A1, AQP4, CCL20, FAM133A, MCM8, CELSR3, ZNF519, NNMT, PZP, CBX2, CYFIP2, HAO2, CDKN3, TERT, PFKFB3, CPZ, SLC16A4, EGR3, ETNPPL, PRKAR2B, CTSW, CEMIP, PRR11, TTC39A, ALDH1L1, CNTN3, AEBP1, SPOCK1, CENPP, IGF2BP3, PRUNE2, MEX3A, CDCA8, CBFA2T3, NTRK3, CAMK2B, FPR2, CA13, IFI44L, H3C10, CKAP2, PI15, SIRPB1, SLITRK3, L3MBTL1, CNTNAP2, SOCS3, CCHCR1, EPHB1, SLC25A15, TREM2, AQP9, REN, GIMAP1, SAR1B, SIX4, SCRG1, DIPK2B, SYT9, COL2A1, FXN, C1QTNF7, AOX1, SORT1, PIK3C2G, IKZF1, BACH2, SHMT1, CEP55, ID1, PYCR1, CDH19, PLCB1, TCF19, SERPINE1, HOXD9, MCM10, MPPED1, MT1G, CXCR1, PLCXD3, DTX1, MOGAT2, MS4A6A, CXCR6, STAU2, FCN2, DUSP9, CD207, RASD1, ALOX5AP, NDST3, SIGLEC7, PRICKLE1, CYP39A1, DLEU7, SLC6A16, PAQR4, RGS1, DSCC1, BMP5, FCGR3B, MAP9, HIC2, MME, KIF20A, SPX, APCDD1, IGF2BP1, AFP, ROBO1, SLCO1B3, PVALB, FHL1, SMG5, MKI67, WASF3, CCL2, FEZ1, PTGDS, DDIAS, ABCB4, TDRP, RGS18, SH3GL2, GAREM1, ANTXR2, GRM8, THEMIS, P2RY12, HMMR, FGL2, E2F7, ITIH5, ACSM5, PHGDH, PTN, PTGIS, VSIG4, CDHR2, PCOLCE, ITGB3BP, FLRT2, PTTG1, JRK, COL5A3, ZNF385C, KCNJ16, EPB41L4A, CCBE1, GADD45B, E2F8, OLFM1, CD244, SKAP1, LIN9, CLEC3B, EPCAM, KBTBD11, NDC80, LURAP1L, SPATS2, ATP13A4, PRKCB, UGT3A1, CSRNP1, MNS1, CR1L, RETREG1, RASSF9, ISLR, PLA2R1, CEP152, ADAMTS13, WNT9A, CYP4V2, SCGB3A1, PIGR, SLC17A3, SERPINB9, LDOC1, FGF23, RNFT2, MYCT1, SGO1, TLR4, KLF4, RPS29, PDZRN3, OMD, NTRK2, EIF4E3, ADAMTSL3, CLEC4M, TACC3, CELF5, CLEC12A, HSD17B13, SQLE, NKD2, ASPH, REG3A, PEA15, SSUH2, NXF3, MTBP, FOXD2, CXCL1, MEP1B, WNT2, PRF1, HMGA2, SLC17A2, MAP10, CXCL2, S100A12, CENPN, CNKSR1, LYPD6B, RIPOR2, GAS2L3, SLC8A1, PIGZ, PKHD1, PTGS1, CYP17A1, GALNT14, HGD, MTFR2, PLA2G5, IL6, CD274, SCGB1D2, SGO2, SCNN1A, DQX1, TK1, IL33, ZNF251, PLXDC1, MCC, SULT1B1, STAB2, GAD1, CENPU, TGFBR3, MYH4, HAS2, TMEM169, IL1B, CD300LG, DUSP6, PTGER4, PLA2G2A, MELK, RASGRF2, EDN1, HPGD, IL24, FBXO43, NALCN, ZNF462, PBLD, PAMR1, SLC7A11, GCDH, ENO3, PDE4B, TUBE1, SPON1, CNR1, CCNB2, ENDOD1, CPXM2, CENPH, BORA, NDN, FPR3, TNFRSF10D, FYB1, ZSWIM5, LIN28B, VEPH1, ZIC5, IPCEF1, KANK4, HSD11B1, SLC46A3, BLM, EFNB3, CENPI, SCN7A, TNN, SLA2, GINS4, TMEM237, DBF4B, ARL14, IGF1, ESM1, DEPDC1B, FAM53A, BPIFB2, VTCN1, MESP2, PWWP3B, PLCE1, S100P, SPIRE1, KLHL23, SLC25A18, FCER1A, PLPP4, CD8A, OSBP2, THBS4
Column: DataSheet2.xlsx-Supplementary-S1-GSE_25097_Gene_symbol

Paper: PMC12104089 (part 1 of 2)
